Paper: PMC9510984 (part 1 of 2)
Source: Rummagene, which extracts columns of genes from supplementary tables. Genes are given as human symbols even where the study used another organism, and not in the table's order.

Column: Table_1.xlsx-Ren_et_al-Ren_et_al-Table_S5_Viral_cells_from_BALF_compared_with_viral-_cells_from_PBMC_and_BALF_related_to_Figure_4_unadjusted_P_0_01
Caption: Click here for additional data file
Genes (613): IFIT3, WDFY1, TBK1, TPMT, AUTS2, ISG20, PGD, SLC1A5, FLOT1, PCNA, TYMP, LIMK1, UGP2, CYSTM1, ANKFY1, TRIM25, SLPI, UBALD2, HLA-DRA, ATP2C1, DDX60L, FKBP15, HAPLN3, ITGAE, UQCC2, ACSL4, KYNU, SNRPG, SMCHD1, DUSP16, EYA3, PPIF, GNA13, IFI16, SRM, ZFYVE21, ATP2A2, SON, NDUFV3, SPPL3, RPS27L, SDCBP, S100A11, ITGA1, SLIRP, SGK1, MFHAS1, PTPRJ, IL4I1, IL1RN, BROX, ARL4C, PRDM1, GBP5, CMTM6, S100A10, OAS2, SLC38A2, GNE, NPIPB5, GALNT1, GBP1, MSMB, CEP43, CACNA1A, RAB21, LGMN, APLP2, NENF, CD68, NRDE2, RGS1, CXCL10, SNX9, ZBED4, FAM241A, STAT1, OASL, RIGI, CPPED1, COTL1, CD151, CDV3, SLC11A2, GCNT1, SLC71A2, PANK2, TRMT1L, FOXO1, DAPP1, IFIT2, SCGB3A1, DEFB1, PSMA4, TRAFD1, BLVRB, SLC1A4, PIP4K2A, NPTN, EMP2, ALCAM, RELCH, MNDA, FCGR2A, COXFA4L3, MCOLN2, RBM47, WASHC4, H3-3B, WARS1, AP1AR, HDGF, CSTB, GPM6A, CCDC170, MAPK1, KIF1B, ERN1, SCP2, MT1E, PARP12, IFIT1, MPV17L, DNPH1, ARAP2, TMEM43, CHMP5, RAB8B, HSBP1, MT-ATP6, SRGAP2, HMOX1, ZNF397, MPP1, RAC1, PPM1N, STOM, EIF2AK2, CERT1, HINFP, PFKFB3, FAM120A, MT-ND6, MTHFD2, WFDC2, NOG, AZI2, PCBD1, PLAUR, XIAP, CMIP, AFF1, TENT5A, CD59, CTSH, BAK1, ANKRD28, CCL2, CTLA4, SLC7A5, MT-ND1, NOP10, C1QA, GPR171, ARF6, EZH2, MAFB, OTUD1, CTBP1, CMPK2, PLEKHM2, ARID3A, APOL6, CCL4, ABL2, GBP4, OAS1, CFAP69, PDE4B, HELZ2, PARP10, CAB39, SLAMF7, ANXA2, EVI2A, CD2AP, APOE, CCL7, SNX27, FPR3, SIPA1L1, SAMSN1, LAMP3, GCH1, CXCR6, USP18, NPLOC4, ADAR, HAVCR2, TRIM22, TXN, PNPT1, HCFC1R1, PIM3, GALNT10, ATXN1, PLEKHG2, KDSR, LGALS9, HPGD, EIF4A2, CTSZ, REEP3, DUSP6, SMAD7, RRAGC, DUSP5, CHST11, MT2A, CCT2, TRANK1, SAMD9L, NUDT14, LMNB1, STAM2, SULT1A1, ISG15, XRN1, N4BP1, CTSL, SLITRK2, BRI3, ZBP1, CCR1, MPHOSPH6, IRF4, DRAM1, AQP9, ADAM19, LYN, CCDC144A, JUND, PTMS, MOV10, MT-ND2, METRNL, FABP5, TXNDC17, BLTP3B, CLASP1, SEL1L3, C3AR1, HNRNPH1, PISD, ROMO1, SBNO2, ANKRD12, HERC6, BCL2L11, AGO4, TRIB1, MT-CO2, SAT1, CEP89, SREBF2, KLF6, LACTB, CTNNA1, APOBEC3H, GALM, DDX60, APOC1, VMP1, NAMPT, GDAP2, GLUL, SMG1, SLC31A1, USP9Y, LY96, UBE2Z, HECA, CXCL16, TRIM33, EIF4EBP1, SPI1, C1QC, COX17, MLKL, SGPL1, PHTF1, TXLNA, XAF1, CNP, HIPK1, MT-CO1, RNF19A, MAVS, ZFYVE26, MCMBP, PLEKHO1, ZBTB20, DYNLT1, ELOVL6, JCHAIN, SAMD9, CST3, WIPF1, NPC1, ERI1, IFNGR2, AXL, LAP3, NBN, SFMBT2, RSAD2, TRIM21, QKI, MARCKS, CASP3, CMTR1, MED13, CIMAP1B, ACP5, NFE2L1, CASP1, BCL2A1, LGALS3BP, CREM, FIS1, NICOL1, BHLHE40, PGAP1, GTF2H3, MT1X, GRN, PARP9, PDE4DIP, ATOSA, NIBAN1, AVL9, TAP2, HSH2D, SPATS2L, CBLB, CPSF2, CGAS, SNX10, ME2, SCARB2, RGS16, SERPINA1, CERKL, SEC61G, TANK, AHI1, BLM, PPP1R14B, MS4A4A, LGALS3, ATP6V1C1, IFI35, B4GALT5, HMGB2, TMEM245, IRF7, ZCCHC2, MRPL30, GPM6B, SLC35E1, TRPS1, RNF19B, RALA, PAAF1, CREG1, DNAJC13, SLC16A3, SOCS1, ACSL1, TBL1X, ANTXR2, GBP2, PLEKHB2, RNF213, CAPG, DHX58, DERL1, CIITA, TADA3, CDKN1A, ANKIB1, LMO4, C6orf62, CCL3L1, TFE3, SCGB1A1, PIK3C2A, AHCYL1, EXOSC6, PARP14, NMI, IGSF6, DUSP4, CCR5, BAP1, GLS, MXRA7, SLC25A24, TRIP12, NCF4, IFIH1, APOL1, IFI44L, CD9, CNOT6L, CD47, FCER1G, HERC5, TMEM259, DNAJC5, ZNF267, RTP4, HPS1, TACC2, SRSF3, IFITM3, LILRB4, ATF4, EMP1, TM9SF3, NABP1, UQCRH, POMP, BICDL1, CLDND1, EDEM1, COPS9, GNB1, ECPAS, LAG3, IFI27, YWHAH, IL18RAP, NCF1, KLLN, ATOX1, AGO2, ARHGAP18, SKIL, ITGAX, SEC24D, CISD2, YBX1, PANK3, PARD6B, AACS, BST2, UFC1, HMGCR, OXLD1, PERP, IRAK1, OTUD4, PPFIA1, CEBPD, CD163, UBE2L6, CEBPB, CD38, SLC3A2, CKS1B, OPHN1, AP1G1, CD63, IFI6, REC8, MX2, RASGEF1B, P2RX4, CCL3, GNG5, RABGAP1L, SPTLC2, MS4A7, MT-ND4, PRDX3, NFIL3, ANKH, MT-CYB, ATP6V1B2, BTBD9, TMEM45A, FRMD4B, DPPA4, PLSCR1, EML6, PPARA, FCGRT, MT-ND3, SLC25A28, ATP13A3, INTS6, UBA6, PTGIR, MAF, CD81, ATAD5, CTSB, PAG1, NEU1, STAT2, DOCK5, FTL, YBX3, FNDC3A, IL2RA, IFI44, ATF3, NOTCH1, MSI2, GK, BLVRA, PARP4, IFIT5, CSTF3, BCL3, FURIN, PDXK, SLC11A1, RDX, TRIM38, SEM1, CD164, TMEM33, NADK, ARIH1, OAS3, UPP1, STX11, TSTD1, TMEM140, GRINA, ELL2, RYR3, NT5C3A, GPATCH2L, ANKRD13A, RPS6KA5, GMFB, MRPS18C, C1QB, MX1, ACSL3, AGPAT3, ANXA1, TNFRSF18, MDM2, DSE, APOBEC3A, HSP90AB1, SSR3, RBX1, LDLRAD4, TNFSF10, ATF5, SOS1, MYO15A, SRGN, SPP1, MTA2, DTX3L, CTSD, RELT, CFLAR, PML, HYCC2, NUPR1, S100A6, ERGIC1, GSTO2, SAMD4B, EIF3I, TNFRSF4, FNIP2, ANXA5, CCL8, NAP1L4, TUFM, HDLBP, CCDC88A, FAM177A1, EPSTI1, POLE, JMJD1C, PLIN3, ST3GAL5, UNC93B1, SUB1, TRIM26, ETV7, MT-ND5, BTBD7, PSMA2, SERPING1, FNDC3B, LUC7L3, DOT1L, MRPL11, TSC1, LY6E, ALOX5AP, SENP7, SLC6A6

Column: Table_1.xlsx-Ren_et_al-Unnamed_1
Caption: Click here for additional data file
Genes (481): STMN1, ATP5F1A, CLEC2D, MAF, CD24, APOOL, HMGB3, IL1RN, ETS1, CD2AP, CD8A, MT-ND1, UBALD2, CSTB, ATP6V1B2, C6orf62, GZMK, GET3, CHCHD10, NANS, RBM26, NCF1, TUBA1B, RPS6KA5, JUND, LCLAT1, MTHFD2, ELK3, CYTH2, CCL3L1, ELL2, IFI44, SNX27, IER3, CCDC88A, MED25, KLLN, N4BP1, PAG1, CAMK4, PLEKHA2, ANKRD28, ADAP1, PNPT1, TIGD1, ISG20, TRPS1, MCOLN2, PPP1R35, LRRC8C, MMS22L, FXYD3, RRAS2, CD81, LIMS1, CD74, HNRNPH1, KDM1A, LAMTOR5, IFIT2, SLC16A3, FAM133B, CLASP1, CIMAP1B, CNOT6L, TIMD4, CCL4, TXLNA, TRIM22, CMPK2, EPSTI1, SLC35E3, DRG2, HIVEP2, EXOSC6, LGALS3, OAS2, SRGAP2, TBL1XR1, CMIP, CD3G, HNRNPLL, NCOA3, ZNF397, CSNK2A2, FAM3C, RPL28, CPSF2, CCL3, LACTB, RNF19A, EIF4EBP1, ZNFX1, SIPA1L1, TGIF1, NUPR1, WFDC2, UGCG, PPP1CB, MDM2, NFIL3, TNFAIP3, PRDX3, PARD6B, CCL4L2, SERPINB2, TAP2, CASP10, FRMD4B, SCGB1A1, RPL36AL, SRM, ARIH1, SATB1, IFI44L, ZNF791, TRIM33, IFITM3, LAMTOR4, GOSR1, LGALS9, GSPT1, SAMD9, FAM241A, GPR171, ATP5PF, COXFA4L3, XRN1, PI4K2B, UBA6, XPO1, CHMP5, GLS, CTSL, RBPJ, YWHAG, WNK1, DPPA4, ITGA1, FBXO22, NABP1, RPL39, RERE, VIM, FSAF1, CCR1, CD38, OR2M3, SUB1, TMEM14B, IFIT3, MBD2, RPLP0, NFKB1, CLPB, ATP5PO, RGCC, NMNAT3, IRF4, NDUFA13, CD2, EMX2, TOR1AIP2, CKLF, SLPI, MT1E, NDUFB8, LAG3, CREBRF, CKS2, CTLA4, SBF2, MTO1, XAF1, ZNF714, LAP3, MAD2L2, NASP, PSMA2, WARS1, CTNNB1, POC1B, CALM3, PSMB3, NAMPT, BTBD9, CXCL10, CD3D, OTUD4, SNX10, PPIF, LYST, PICALM, FMR1, HIF1A, RAB9A, CTSD, CFAP251, PPP2R5C, SLC11A1, MT-CO1, EIF2AK2, RDX, TACC2, TYMS, ATF4, ATXN1, IFIT5, AP1G1, ZNF891, GBP2, IL4R, HIGD2A, MAML2, MT1G, TMEM50A, RSAD2, PARP9, CTSB, MT1X, CD59, RAB21, HNRNPM, TNFSF10, CCL2, TRIM25, MPV17L, TLNRD1, HLA-DRA, SAT1, CCL8, PCNX1, TNRC6A, AGFG1, LRRC75A, DYNC1I2, MRPL11, METRNL, MT-ND3, CAPG, RYR3, ZNF562, GBP3, TF, MSI2, STX5, VMP1, COTL1, SIRAL2, GPM6A, HYCC1, HMGB2, UBE2L3, PDE4DIP, HAVCR2, MSMB, AGO2, MT2A, CD44, MX2, IFIT1, MT-ND2, SGK1, GAPDH, BCL11B, MRPL42, SCARB2, S100A10, ZFYVE16, MKI67, CCDC28B, CD8B, HAPSTR1, SLITRK2, GALM, TMEM14C, KCNK6, CCZ1, MUC1, CCR5, MT-CYB, SDCBP, CLN5, SNAPIN, AFF1, PDGFA, UNC93B1, PLEKHG2, PERP, DUSP16, OAS3, USP18, NPM1, OPHN1, CD27, BBIP1, DUSP4, SCGB3A1, NMI, GMFB, ATP2A2, DCXR, ATP8B4, PLSCR1, CD9, USP9Y, QKI, MT-ND6, MT-CO2, SLC7A5, FABP5, MOV10, NFX1, YBX3, AIF1, SPAST, DDX60L, APOBEC3A, NAP1L1, IFI16, NHP2, PPARA, H1-10, HELZ2, MT-ATP6, PSMA4, ANXA5, CLDND1, SAMSN1, BCL2L11, PPA1, EHD4, CDK13, CBLB, FKBP5, CDV3, GCNT1, NCOR2, ATP8B2, PELI1, RPS10, S100A2, MYO15A, S100A11, YWHAE, LMNA, BCL3, CD63, NDUFV3, B4GALT5, GGA2, AREG, EZH2, NDUFB9, DCUN1D1, GBP1, ARID1B, CACNA1A, ARHGEF12, EIF1AY, DUSP5, PTMS, HIPK1, RIGI, KYNU, CLEC2B, TRMT112, RASSF3, ADAM19, UBE3C, ERI1, PHLDA1, PARP14, DUSP6, DDX60, TXN, HAUS3, SOCS1, GYG1, HLA-DRB1, MT-CO3, IFI27, STAT1, LARP1, NICOL1, HDLBP, CERKL, SAA1, MX1, GLUL, PDE3B, FRK, UBE2K, SRGN, BCL2A1, SLC6A6, CD68, MED13L, MAPKAPK2, XPOT, NUSAP1, NT5C3A, CCDC170, SEC61G, HERC5, CRYBG1, DENND4A, ST3GAL5, HELLS, WDR73, SMARCA5, FOXO1, ARLN, SSTR2, SMCHD1, CD3E, FOXK1, SPCS1, ACP5, NIBAN1, BICDL1, S100A6, SPATS2L, KLF6, MT-ND4, EPN1, TMEM123, EDEM1, IFI35, SPP1, RCAN3, HERC6, NUP62, SRSF2, ETV6, STAT2, FAM177A1, PSD4, CXCR4, IFIH1, PLAUR, NFATC2IP, PCLAF, COX6A1, SERPINB9, TMEM154, STAT5B, AHI1, RASGEF1B, MT-ND5, CEBPB, OASL, GNB1, PGD, CXCL8, ZBTB20, CENPF, IFI6, ATP6V1F, UBE2S, TYMP, HPGD, RGS1, PLP2, CDC14A, ERO1A, RYBP, RPA3, OAS1, ETS2, HEBP2, PCDH9, HELB, RGS10, SNX9, BRI3, TRAPPC8, ARRDC3, JMJD1C, HLA-DQA1, ISG15

Column: Table_1.xlsx-Ren_et_al-Unnamed_2
Caption: Click here for additional data file
Genes (983): SCNM1, KIAA1143, ARPC4, MIEN1, DDX3Y, DYNLL1, TNRC6B, HDIP1, STAT1, PSMD13, LRPAP1, EDF1, TNKS2, MAX, TNIP1, RPS19BP1, PIP4P1, CITED2, FDPS, VAPA, CHMP4A, CLPX, TMEM165, RAB18, MAEA, GNAS, DNPH1, SUGT1, RANBP1, SF3B6, CD24, ZSWIM7, ZFAND5, NMI, KPNB1, IDH3G, LRRK2, ARLN, ATG3, PTK2B, POLK, UFM1, TXN, TOMM5, TXNRD1, MT-ATP6, CXXC1, ATP6V0C, XRN2, AMFR, NDUFAF8, MGST3, PSMB6, BRIX1, TMEM14B, NEDD8, CD9, ZNF706, DHPS, KLF13, ATP6V1G1, LGALS3, BRI3, COXFA4L3, PAXX, PLEKHJ1, CCNC, H2AC19, PRRC2A, WARS1, TACC2, DERL1, NDUFS7, PRKD2, TAF3, PUF60, UQCRC1, CSTB, QRICH1, FSAF1, ANAPC13, IFITM2, NUDCD3, RBM17, ADPGK, SAV1, PHC3, YY1, NDUFB7, QTRT1, ZNF688, ATP6V0E1, KDELR1, ITPA, DNAJC7, IL32, VAV1, METTL5, SF3B2, TMEM123, SIRT7, RSBN1, FBXO7, SDHB, MT-ND1, PLEK, TRIM22, DDRGK1, DNMT3A, IDH3B, AXL, MT-ND4, NKAP, LCP2, ZNHIT1, NUMB, CIRBP, ACTG1, TNFRSF1B, DCPS, VCAN, HSD17B10, KRIT1, HBP1, COX7A2, LYL1, ERH, TYROBP, TMED10, KRT8, WNK1, NCF2, EXOSC5, CARD16, AKAP8, ERGIC3, KRT18, MORF4L1, GTF2I, SYNE2, RSRC2, ACP5, CD2BP2, CLPTM1, GPR108, PDXK, PIK3AP1, PRDX2, PSMB4, ELP5, FCER1G, UBA6, CSNK1A1, NAMPT, NDUFA12, ANKRD11, COX6B1, GABARAPL2, MYSM1, CLINT1, EIF2AK2, PAFAH1B2, MTHFD2, CAPG, MAP4, EMC4, ELOF1, RNF114, CYRIB, ZBTB1, PARP14, MRPS21, IFIT3, CREBRF, FLNA, USF3, UPP1, ANTKMT, MT-ND3, SDHD, RPAIN, CIMAP1B, GTF2F1, PRNP, PPIE, TECR, CCL8, SNRPG, SMIM7, BUD23, DSTN, LCP1, GPM6B, SF3B5, SRGN, MYO15A, TRAF3, CLEC2B, SSR4, C19orf25, CCDC88A, CD63, CD163, SMARCA5, SPAG7, ETFB, MRPL3, RFXANK, PLAUR, CWC15, DCTN3, OGFR, MT-ND5, PAF1, ENTPD4, PARP12, DCXR, DNAJA1, NIT2, BLVRB, NIPSNAP2, CALM1, CD27, COPS6, GNAI2, RAP1A, NDUFS2, GOLPH3, RIF1, RAP1B, RNF149, TNFSF10, GLOD4, CALR, LITAF, CTSL, ELF3, TUBB4B, VTI1B, CTSZ, CLK3, AKR1A1, AFTPH, CCT5, REST, SAP18, PPP4C, RELA, SHFL, PSMB8, LCLAT1, PLPBP, WDR46, LPAR4, BUB3, RNF145, IMP4, CYTH4, APLP2, FDX1, MYO10, SUPT4H1, H1-4, HNRNPH2, DCAF7, MAN1A2, KDM6B, YIPF3, RBM8A, RAB7A, CDKN2AIP, CHORDC1, MT1E, LAMP1, DAP3, SEC13, SEC61G, RBM23, RIOK3, ILF2, TSLIG1, HBS1L, IFITM3, KYNU, TMOD3, TLE4, WASHC1, TRRAP, MRPL54, MED15, C1orf52, UBR4, THOC7, DCTN2, FAM107B, MRPL20, NAGK, NOL7, COPZ1, ATP5PD, LMNA, SUPT5H, MRPL57, HECTD4, EIF4A1, MAGOH, ZFAND2B, CHCHD3, DRAP1, ITGAE, HNRNPF, FNDC3B, RGCC, PHACTR1, TOX4, LAMTOR4, PSMB3, FAM120A, MORF4L2, MAFB, CIMIP1, DPP7, PPP2R5C, SUMO2, YTHDF2, HAX1, NDUFV1, TNFSF13B, RNF115, NUDCD2, LIPA, MEA1, PABPN1, RHBDD2, ATF3, SRSF9, PRPF31, REEP5, DDX42, GRIPAP1, KAT8, DPY30, C1QC, CD68, IRF2BP2, RAB11A, CYSTM1, LYRM1, PHB1, BASP1, KIF1B, NSRP1, SH3BP2, MFSD1, PTP4A2, SRP14, TMEM59, DYNC1H1, MT1X, WFDC2, SAT1, GPATCH2L, WDR1, HNRNPH1, IRF5, TRAPPC3, CYB5R4, DRG1, HYCC2, HSPA4, MT-CYB, NPAT, SCFD1, USF1, DCP2, GSTP1, SFSWAP, CDK13, BRD10, GTF2H5, NDUFB5, ATP5F1C, KLLN, CST3, SSB, RICTOR, IK, BCL2A1, PPP1R18, NCOA4, CHMP2A, SRSF4, FKBP11, BTBD9, MT-CO2, CTSS, FAM133B, PRR7, PDCL3, TUFM, ALDOA, RTN4, DENND3, HMOX1, BTN3A2, TALDO1, DNAJB6, HMOX2, POLE3, CTNNB1, SPP1, GNL3, PHF5A, PMM2, MITD1, CNIH1, YWHAQ, ATF5, OST4, S100A10, PSMD6, NAA15, SLPI, COX19, ADIPOR1, ARID5B, SLC2A3, STMN1, RRAD, NDUFB10, IL1RN, KPNA1, TUBB, INTS3, AIF1, UFD1, URM1, FCGRT, PDHB, IFI16, MSI2, IL10RA, RBIS, BCAP31, STOML2, PIGB, NHP2, NT5C3A, MRPS18B, UPF3A, ERCC1, OS9, OGA, SPG11, ZNF207, MBP, MTLN, SH3BGRL3, GNAI3, IFIT2, TSPO, TAX1BP1, TMEM219, ANXA2, APOL6, PPP2CA, CBLL1, ARAP2, ZEB2, HSD17B12, CBX3, PPM1G, ENOPH1, ATP5MC3, PPA1, SERPINA1, ERBIN, DYNLT3, ZFAND6, MT-CO1, WIPF1, RPL36AL, FGR, WAPL, ARHGDIA, ZNF770, ATP5F1B, LNPEP, VDAC2, PNPT1, FBXL5, RASAL3, HOOK3, CDC42EP3, S100A11, MLX, RAB5B, IFT20, TIMM17B, SERPINB1, PIAS2, DDOST, USF2, CCL2, CLPP, FTH1, EIF3A, AIMP1, TWF2, UBE2D3, RABGGTB, GBP5, LSM4, ATP13A3, FKBP1A, HSPA9, AMD1, UBE2B, CHD8, PUM1, SGK1, PIGT, AQP3, RSAD2, NDUFB11, PRELID1, NDUFA2, RPAP2, CCT6A, CHCHD2, VPS53, EIF6, PLSCR1, FAM3C, ARFGEF2, HSBP1, SNRPD3, ZNF333, TAPBPL, CCDC28A, FBXO15, PRRG3, GLUL, BABAM1, SCP2, CASP4, SPTAN1, PPIP5K2, GBP1, CAPS, SNRPF, MRPS15, RNH1, NDUFA9, CCL3, DYNLT1, MT-ND2, PFDN1, RHOB, ARL6IP4, C1D, EMP3, ARRDC2, CFAP144, RB1CC1, OLA1, IFI6, UTP18, SELENOT, LSM5, STUB1, SET, TRAPPC2L, NDUFB4, CAPZA2, SLC25A3, GABARAP, XAF1, RPAP3, ARL6IP1, LMAN2, TMEM50A, ING5, MYL6, MAPKAP1, EIF4E2, TBCA, BZW2, GUSB, VOPP1, CCL4, DNAJC15, NINJ1, NSUN5, WTAP, HMGB1, LARP7, TCP1, CALCOCO2, ADRM1, CIB1, ESCO1, VRK3, MRRF, CCDC88C, RBM5, STMP1, SRP54, LAMTOR2, TAOK1, SLC3A2, PDE4D, CTSB, IFI27, CLDN3, EHMT1, CAST, ATP5MC1, SPATS2L, MCRIP1, DAD1, STX10, ANTXR2, MAP4K4, AK2, ARPC5, NUB1, PSMD1, PHF21A, ARAF, TPI1, POU2AF1, RHOT2, NUTF2, OAS1, PPM1N, ARIH1, BTN3A1, NLRC5, SEC11A, WDR33, CCL7, EBPL, LYZ, RAB11FIP1, PAFAH1B1, LSM6, SNU13, HMGN2, TUBA1B, ELOVL1, RRP1B, OASL, USP1, POLR2E, IGSF6, SNRPD1, DEK, CLIC1, ZBP1, LAP3, G3BP1, SELENOK, PIGP, ALOX5AP, PIN1, MYDGF, FOXJ1, TET2, MYL12A, AKAP9, SPMIP6, FNTA, SND1, TMA7, MYD88, MLLT10, LGALS9, NRDC, PDAP1, NDUFS8, ACADVL, PYCARD, IFNGR1, BANF1, MICOS13, UBE2L3, COX6C, RGS2, SMC1A, SH2B1, ZNG1B, FCF1, HERC4, RTRAF, UBB, PGAM1, TMBIM6, VPS28, WDR83OS, TUBGCP2, CLDN4, PPDPF, SNRPC, KLF3, MT2A, GNPTAB, ADAR, GSDMD, GTF2F2, CUL5, CCND2, NDUFV3, ARF6, SPI1, CHST12, PPP2R2A, MRPL43, PNKD, PDPK1, NCBP1, CAPZA1, SCAND1, PSMD7, SNX10, ZC3H18, ATP5F1A, EML6, REX1BD, DNAJB12, RUNX3, SNRNP27, TRMT112, SSBP1, MEAF6, SMARCA2, DNAJA2, ZFR, COPS9, MAN2A1, FKBP8, ITGB1BP1, FOXJ3, SUCLG1, DPPA4, RAD23A, PPARA, DMAP1, LRRFIP1, NXT1, PSMA7, GHITM, RSPH1, SIVA1, UBL5, SAFB2, TRIM56, FERMT3, CXCL10, ANXA1, MYL12B, HAGH, OR2M3, AGTRAP, CUL1, CELF1, HSP90B1, TIMP1, SSU72, NFKBIB, ZNF638, CLASRP, GNLY, SFT2D1, LTAP1, ADAM17, COPE, PRDX6, DEF6, ANXA11, CNDP2, RER1, INO80C, C6orf62, S100PBP, SDF2L1, CCDC170, TRAM1, IRF1, CHURC1, MED4, HSPD1, SMIM26, COPB1, SCGB1A1, CCR1, NDUFAF3, FIBP, CHCHD5, TNFRSF12A, MICAL1, KRT19, PARD6B, COX5B, DBI, PITPNB, SUN2, CEBPB, LAPTM4A, FUNDC2, SLC12A6, GSN, CYBA, CYB5A, UCKL1, ABCF1, TMCO1, UBQLN1, RAN, FPGS, KRT7, MRPL52, IFIT1, NFAT5, UBE2A, ARPP19, AAK1, SNRNP40, ANXA5, SLAMF7, S100A6, CD44, RNF19A, TBL1XR1, MCTS1, ATP6V1E1, PSMB9, RWDD1, COMMD9, NOG, FTL, MT-ND6, H2AJ, GDF15, COXFA4, CTSD, POLDIP3, SOD1, SDHC, LENG8, OPA1, MDH1, CFAP276, VPS35, MRFAP1, PFDN4, MZT2B, FYB1, RNF34, VDAC1, MIER1, RBPJ, GMPR2, FABP5, SSR3, GUK1, ARMCX3, KLHL24, ASAH1, MRPS5, PARVB, CDK2AP2, SAMHD1, MRPS34, RNF138, ITM2B, S100A4, KLF12, RNF181, GGA1, MRPL55, TIMCC, ATP5PF, MED13, VLDLR, NABP1, ANP32A, ESF1, IST1, LGALS1, PFN1, MRPL42, XBP1, ZNF428, RBCK1, BACH1, ACP1, NDUFA3, ZPR1, CRBN, OAZ1, MCL1, PSMD4, UBE2L6, KATNBL1, LRRK1, ROMO1, YME1L1, POLR2K, GANAB, ZCCHC8, BRD9, PNKP, PARK7, SOX4, SLC11A1, LRRC23, PPIA, SPG7, CD46, PFDN2, SSNA1, SRSF3, RAD23B, LSM7, PDGFA, TKT, TMED2, TPP2, AKR1B1, UQCRQ, TRIR, MTA2, ELAVL1, TYMP, UQCRH, SDF4, TMTC3, TNIP2, ABHD17A, HDAC7, EIF4E, CTCF, NDUFAF4, PSMA1, IDH3A, DYNLRB1, NFKB2, DHX15, MGA, ATXN2, FAM50A, SMC3, ATG5, IFI44, NOP10, BCDIN3D, MAML2, LSM3, ATP5MG, FAM111A, PQBP1, VAMP8, KXD1, UQCC2, OTUB1, PET100, ARF4, NUPR1, TMEM167B, AKR7A2, RO60, RAB24, AP3S1, TGFB1, TWF1, RPA3, MAGED2, SIGIRR, CALM3, MT-CO3, DR1, PTGES3

Column: Table_1.xlsx-Ren_et_al-Unnamed_3
Caption: Click here for additional data file
Genes (646): STX11, GDI1, SEMA4D, MIA3, SMIM14, SBNO1, H2AC19, BACH1, NFKB2, CHMP2B, LCP2, RSRC2, RIPK2, PARP12, SNX1, TFG, RICTOR, OGFR, LMO4, SEC14L1, CCNL2, H3-3B, DARS1, GAK, GPR108, ARHGAP26, SBNO2, DEK, CASP8, RSAD2, CYB5A, SPNS1, POLR2A, TMEM147, SMCHD1, POMP, NTNG1, SFT2D1, AIMP1, RALGDS, PLEK, SBF2, SLC38A2, IFI44L, HEPACAM, ATG3, HLA-A, AP3S1, MEFV, MRPL14, KCMF1, ATF3, SMIM29, RBM7, NOD2, NUP98, TNFSF14, ATP5F1A, SIK3, IDH2, CNTRL, DENND5A, FCGR3A, CLPB, SP1, GBP3, HSPB1, SVIL, RPS27L, AXL, LITAF, TPM4, HPSE, VPS26C, PRRG4, CLEC4D, CSRNP1, ARIH1, SNRPG, SERPINB1, IFRD1, MORC3, MX1, PI3, FCER1G, GPM6B, USF2, RAN, DRAP1, DAAM1, RAB3GAP1, KBTBD2, HSPA8, CDK13, CTSL, HOOK3, NFIC, OSER1, NOPCHAP1, GSR, OAS2, DESI1, LTAP1, HCAR3, ZNF638, M6PR, CARD16, NUDC, MIEN1, CDS2, CNP, DDX3Y, CHMP4A, AKIRIN2, MRPL42, SUZ12, LY6E, SLC25A45, GNG10, CXCL10, H2BC21, FTH1, WASHC4, SAFB, MECP2, EP300, CYSTM1, HLA-C, SNU13, VHL, ST8SIA4, SIRPA, DNAJC5, VLDLR, CSF3R, PAK1, RLIM, TNFSF13B, ZNF121, NSL1, SRGAP2B, ITGAX, MITD1, IFIT5, HSBP1, NMT1, MARCKS, MTHFS, MAP1LC3B, RREB1, PIK3R5, TREM1, DPY30, IL1RN, ATP6AP1, ISG20, TNFRSF1B, SHOC2, NDUFB6, CTBS, IFIH1, PSMA5, BCL2A1, PSMC1, RBM47, NABP1, UBE2W, NOP10, ZSWIM6, KCNK6, SPPL2A, UQCRC2, LILRB3, H2AC6, VOPP1, MRPS6, NCOA1, LAMP1, SAMD9L, IRAK2, DOCK4, CLEC7A, SAP18, PLAAT4, NDUFB3, FBXO6, MGAT1, VAMP5, FNIP1, NAIP, OSTM1, TNFSF10, SGK1, HAPSTR1, CREG1, ADD1, CTSA, MCEMP1, UBE2J1, IFI44, FCHSD2, ZDHHC18, IFITM1, SOCS1, RAB10, FOSL2, IGSF6, FAM50A, INTS3, WASHC2C, CCL2, SOD1, NUCKS1, XRN1, RYBP, RHOH, CD163, RIGI, CLEC4E, RRAGC, EYA1, RGL2, MKNK1, PARP14, TMED10, KIN, IFI6, FYTTD1, RALGAPA2, DDX60L, PLEKHM2, SPATS2L, MBP, AFF4, RAB5A, TXNIP, IRF7, CALHM6, KIAA0319L, PLAU, STAT5A, MACF1, HCAR2, MICAL1, KRCC1, STK40, MS4A7, IFIT1, IFITM2, PRR13, SEC61A1, FPR1, HYCC2, SPP1, ZNF688, HES4, CCL4L2, ATP6V0C, TTC1, TRIM26, BAG1, IFITM3, UBE2B, CCDC170, MR1, DECR1, UBR2, TMTC3, UBXN2B, CCL4, LIPA, DUSP3, GPR155, ARAP1, MT-ND2, RBM8A, GSAP, PSMB8, NBN, KDM2A, SECTM1, CCL8, NEDD9, RHEB, RNF149, CDC26, TNFRSF14, GBP1, TNF, PKN2, NF1, PABPC4, CD48, TOMM5, NDUFV3, SENP5, LRRC69, CD47, DPPA4, P2RX4, RAB7A, LMNA, CD274, KXD1, NAGK, ELOF1, CYTH4, YTHDF3, MRPS5, BCL3, EMP1, SELENOW, HPS1, HSPH1, MAPKAPK2, ADGRE2, OAS3, MLKL, PTK2B, SEM1, LAP3, HNRNPLL, NPC2, GLRX, APOBEC3A, MT-ND4, HELZ2, MOV10, SMIM26, FFAR2, TACC2, CYRIB, CMPK2, IFIT3, IL4R, CNOT4, CLN3, KDM5A, MT-ND6, GSDMD, TRAPPC3, CD83, SRI, LPIN2, MPP1, SLC25A13, ARL5B, UBE2A, ZBP1, LYN, ATG12, SSB, DGAT2, TXN, MTA2, IFI16, SERPING1, HLA-F, TLR2, MX2, TAF7, TIMP1, SCYL3, GAB2, SH3GLB1, YWHAE, RASGEF1B, FNIP2, SENP7, TMEM140, PSMA4, CYFIP1, PAFAH1B1, RAB24, ZFR, APOC1, MIER1, CD58, ANKFY1, PRKAR2A, KATNBL1, CASP4, NOG, NEK9, DNTTIP2, PARP8, PDLIM5, GCH1, SNX6, CCL3, ZC3HAV1, CIRSR, DAPP1, PPM1N, TRAPPC2, NUPR1, TPP1, MXD1, DYRK1A, FABP5, LONRF1, WIPF2, CLK3, RIF1, ARID5B, BHLHE40, TRIM5, ORC4, PSTPIP2, ELOC, ADM, NFE2L2, BIRC2, FGD4, PITPNA, COLGALT1, CMC2, SPINT2, GSTO1, CD53, BCL2L13, TRIP12, DYNC1I2, CNOT7, HNRNPH3, CTSC, SNRPD1, CD69, NRBF2, TPD52L2, IER5, YWHAG, TIPRL, RNF213, TMBIM1, ISG15, PRDX5, HSPA1B, MED17, MAP3K20, TLK1, SCAF11, ECHS1, PROK2, HTATIP2, METTL21A, RALB, TOR1AIP1, FCGR3B, CD81, HCK, SLAMF7, BTN3A2, RAP2C, CD300A, CEBPB, TNFRSF1A, TAPBP, ABCF1, VPS9D1, HAX1, SAMD9, IRF2BPL, TSPAN14, B2M, ZBTB20, ZCCHC10, EIF2S2, COMMD1, PFKFB3, PRDX1, RAB8A, GK, PLEKHB2, PAG1, POLR2I, PCM1, FKBP15, SQSTM1, CCRL2, ATP6V0E1, GRIPAP1, PANK2, WSB1, HERC5, LNPEP, STXBP3, WDFY1, LMO2, ABI1, EIF4G3, ADAMTSL4, IVNS1ABP, BST2, ARHGAP27, RTP4, SAT1, ASAH1, CASC3, HERC6, HIVEP1, GALM, CLMN, TNFAIP6, MYL12A, VPS37B, PLSCR1, CNIH4, DENND3, DEFB1, AGO2, GLS, MAP3K2, MT2A, LSM5, CPD, LRRK1, TIMM10, AVL9, OASL, NINJ1, SNRPB2, GYPC, SP140, COXFA4L3, GNS, ZNF268, PARP4, DNTTIP1, RAB8B, CELF4, ATP6V0A1, RABGAP1L, RNF24, JAK3, STAT3, PRMT2, PLAGL2, CCL3L1, HEXB, TRIM25, BRI3, PDE12, ATP6V1G1, YY1AP1, CREM, HLA-B, DNMT3A, ARID3A, WIPF1, ARFGAP3, CRTC2, TUT7, ZNF277, GMPR2, MBOAT7, AFTPH, NDRG1, GBP2, BIRC3, LAMP2, PSMB7, RBM23, PDE4B, MLLT6, KARS1, MS4A4A, PHACTR1, NSMAF, APOL6, SASH3, RASSF5, NSRP1, ETS2, LHFPL2, LRG1, CYTH1, HNRNPF, IDO1, XAF1, BLTP1, NFIL3, MED28, AMFR, MYO15A, SPATA13, PFDN1, PACSIN2, H2AJ, COA3, COX7B, COMMD5, PSME2, CFDP1, IFI27, SELENOS, ANXA5, YWHAH, CARD8, FYB1, USP18, LGMN, EZR, BTBD9, ZNF655, EPSTI1, IFIT2, PRKCD, HLA-E, PML, DDX60, CD55, CEACAM1, CHD9, TAB2, NAMPT, CXCR4, SERTAD1, ELF1, TNFAIP8, NT5C3A, LAIR1, SLPI, ATP6V1F, MAD2L2, OAS1, AZI2, MTHFD2, GBP5, TFEC, PIAS2, FCGR2A, QKI, UBA1, DYSF, DHRSX, NMI, DNAJC13, DCP1A, GADD45GIP1, GABARAPL2, BID, LPIN3, SPI1, GBP4, RPL7L1

Column: Table_1.xlsx-JSLee_et_al-Myeloid-associated
Caption: Click here for additional data file
Genes (28): HLA-DRB5, HLA-DPA1, SNAI1, PTGS2, PPIF, LITAF, ID1, ID3, HLA-DRA, HLA-DRB1, LSP1, CD74, PTX3, PNP, IL1B, HLA-DMA, HSPA5, HSP90AB1, HLA-DQA2, VEGFA, LCP2, THBD, BAG6, HLA-DQB1, OSM, NFKBID, HES1, HLA-DMB

Column: Table_1.xlsx-JSLee_et_al-Lymphocyte-associated
Caption: Click here for additional data file
Genes (63): CD7, CITED2, IL7R, PTGER4, TNFRSF1B, SMAD7, MXD4, TLR2, PADI4, JCHAIN, NR4A1, NAIP, ZFP36L1, SQSTM1, CLIC1, BCL3, MAPK14, CXCR4, RGCC, KLF3, IL1R2, BLK, FHIT, JAK3, LILRA5, TAGLN2, TNF, CNOT2, MARCO, ICOS, FOS, PLIN3, CXCL2, BHLHE40, MAFG, CEBPB, TGFB1, TNFAIP3, ADAM15, PPBP, JUND, CXCL3, KIR2DL3, PRDX6, CXCR3, STAT4, ARHGDIA, SAT1, SLAMF7, BCL6, KLF2, SERTAD1, CD27, IRF1, PLK3, GPR183, TSC22D3, ARID5A, CD79A, ZFP36L2, MCL1, HIPK1, CCR7

Column: Table_1.xlsx-JSLee_et_al-Unnamed_2
Caption: Click here for additional data file
Genes (35): RGS1, CNOT6L, FTH1, YES1, PDE4B, JMJD6, FOSL2, JUN, NFKB2, NFE2L2, NR4A3, LDLR, NFKBIZ, BIRC3, KDM6B, TSPYL2, CHD1, NR4A2, MSH5, DUSP10, ZNF331, IL4R, CREM, ZFP36, ZBTB1, SLA2, CSRNP1, AUTS2, KMT2E, DNAJB6, REL, MAFF, NFKBIB, ZC3H12A, NFKB1

Column: Table_3.xlsx-COVID_stim_MBC_-_CRC-Unnamed_0
Caption: Click here for additional data file
Genes (477): TGM2, SARAF, TOMM5, SNX9, LYN, ACP5, TMC6, PKIG, AFF3, ATOX1, RNASEK, RRAS2, PLCG2, SYK, LMNA, RPS13, DCTPP1, RP9, SELL, HIPK2, SLC35F5, TALDO1, CD6, PRKCH, HMGB1, NCOR2, ITK, TMSB10, RPL27A, CAST, CD79B, GNG7, RPS3A, GRN, COBLL1, CD37, ITM2A, PXK, CD3E, SCIMP, RAPGEF1, LAT, BANF1, HLA-F, C12orf57, ETV6, IL32, SMAD5, MKRN1, YWHAZ, CLIC4, SFXN1, PHF6, SGPP1, ORAI2, RPL24, PAWR, RASGRP3, EMD, PLEKHG2, FAM107B, MRPL15, GOLIM4, CLIC1, PDIA6, EMP3, SMC6, NCOA3, SERINC5, HSP90AB1, CD83, EHMT1, CKS1B, CCDC50, CYSTM1, SKAP2, BCL11B, FNBP1, ASAH1, NFE2L1, SHMT2, HLA-C, IL6ST, CD24, TEX9, SPI1, GPR183, DAPP1, CLEC2D, ANXA2, ARL4C, BTK, PMAIP1, NUDC, BLNK, HLA-DPA1, SIPA1L1, UBE2J1, ITM2B, ZDHHC21, TMEM154, IL13RA1, TUBB6, EIF4EBP1, ATF5, ZDHHC14, PLEK, ARPC1B, CAPG, LPXN, IRF1, RELB, FGD2, PKN2, CAMK4, USP48, SAT1, SESTD1, SYPL1, TFEC, HLA-B, MAP4K4, CLIP1, IFNGR2, SMC5, LTB, ARHGAP24, FTL, TMEM273, PSME2, NENF, GRB2, EIF2AK2, MYL12A, SAMSN1, SMARCB1, GIMAP4, TES, GAPDH, ETS1, CTSS, MARCKS, PDE3B, BHLHE41, NUCB2, LEPROTL1, FCRL3, WDFY4, EPS15, CYBB, TYMP, RUFY3, TMEM205, TGIF1, NFKB1, GLRX3, NME2, SERPINB9, CD28, ARHGAP25, CDC73, PLEKHG1, STRBP, TCF7, AKIRIN2, NR4A2, FOXP1, EDEM1, ARPP19, CD86, HLA-DQB1, CFAP97, RNGTT, JPT1, CALR, ZEB2, WEE1, FYB1, SLC5A3, ARID3A, SP110, RGS10, CCR6, PLEKHF2, RPS11, SWAP70, CTSZ, DDAH2, CD3G, ANXA7, ATP6V0B, TCEA1, PARP14, SQSTM1, HLA-DPB1, GEN1, ARPC5L, BCAS4, IPCEF1, YWHAQ, MIS18BP1, COX17, SNRPD1, TANK, NFKB2, RBBP8, RASGRP1, TPD52, GIMAP1, PAF1, REV3L, CNPPD1, BACH1, BTG1, TLE5, CHMP4B, CHLSN, MEF2C, BCL2, ATP6V1F, KRCC1, SNX5, HLA-DRA, MTSS1, LAPTM4A, RUFY1, DUSP4, PHACTR1, BLK, ODC1, YBX1, HLA-DMA, JCHAIN, IRF4, MGAT4B, ZBTB20, ATM, ID3, MS4A1, LRRN3, CMTM6, CD82, CCR7, RAB10, SH3BP5, JAML, ZFAND6, LSM7, ZMIZ2, PIM3, PSMB10, PIKFYVE, CXXC5, EIF6, BCL2A1, CD74, HAUS1, DTX3L, APOBEC3C, LAT2, SNX2, CEP170, SNX8, IRF8, KYNU, CYBA, SP140, LY9, HINT1, MRPS18C, NFKBID, VPS35, BASP1, UPF3B, SMIM14, EVL, MRPL52, AKR1B1, IKZF1, SEPTIN6, PRDM2, DARS1, CD58, TESC, SNAP23, SP100, RHOA, SYNE2, MAP2K3, EIF2AK3, CD2, ANKRD13A, CUL3, SAV1, PSMC4, PPP1R15A, TNIP2, SNX10, TRAT1, ACBD3, RAC1, HHEX, RAB9A, SLC1A5, TNFRSF13C, EZR, RHBDF2, PTPRC, GRK3, ARPC3, TMSB4X, LEF1, TARS1, RALGPS2, SLFN5, AP1S3, PEA15, SATB1, GET3, B4GALT1, MOB4, IFI30, ZFP36L1, CAPN2, RHOG, NCF4, COPRS, CYRIA, SYNGR2, AAK1, SLC39A3, LGALS3, CSNK1G3, RDX, FYN, BCL3, UVRAG, TPT1, MLLT3, RPA2, CTSH, CLEC2B, ARHGDIB, MPG, GDI2, PARP9, RUBCN, POU2AF1, TRAF3IP3, FLNA, ELOA, ARRDC2, RGS2, CD3D, VDAC1, CD7, STAT6, MOB1A, EVI2A, VOPP1, KDM4B, GGA2, COMMD2, LPGAT1, GIMAP7, AIM2, GADD45GIP1, DDIT4, CEBPG, ANXA1, PIK3IP1, CYTH1, NAMPT, CD52, JAZF1, PSME1, TBC1D9, SLAMF7, CREM, PLP2, CCPG1, HERPUD1, ADAM28, GBP2, AKAP11, SNX3, PDLIM1, PPP1R14B, HLA-DMB, ZNF165, CXCR4, ARID5B, CD63, CD22, CD40, TXN, CD79A, PTPN1, MAP3K8, MEF2A, ITPA, USP10, HLA-DRB1, RHOQ, PITPNC1, IMPDH2, GIMAP5, EBF1, NAA50, CD96, TNFRSF13B, RPS16, WARS1, HLA-DQA2, PALM2AKAP2, RORA, JDP2, RASSF6, CYRIB, SPIB, ANXA5, TCF4, PPP3CA, APOBEC3G, PIK3AP1, MRPS26, USP16, PPIA, GMFG, LDHB, AFTPH, PAX5, RGCC, MBD4, CIITA, WDR11, LCK, HLA-DQA1, SFT2D1, KLK1, LGALS1, SEL1L3, SLC15A4, PPP1CA, FTH1, ZFYVE16, FYTTD1, SLC3A2, PARP15, MTPN, AFDN, REL, FABP5, HLA-DRB5, BCL11A, IL7R, CHPT1, TRIB3, LYSMD2, BANK1, PDE4B, CD247, AARS1, LYPLAL1, DESI1, TMEM38B, CD70, DPYSL2, RAB30, RUBCNL, DEK, HVCN1, STX7, ATP2B1, CALM1, FAM3C, GALNT2
